Paper: PMC12672807
Source: Rummagene, which extracts columns of genes from supplementary tables. Genes are given as human symbols even where the study used another organism, and not in the table's order.

Column: 12011_2025_Article_4653.nxml-Table_2-Component
Genes (8): DIO1, DIO2, DIO3, GPX1, GPX3, GPX4, TPO, TXNRD1
